Paper: PMC8249634 (part 1 of 3)
Gene lists read by software from the paper's tables and supplementary files (Rummagene). Names were converted to human gene symbols, whatever the organism studied; row order is not kept.

Column: 41422_2021_467_MOESM7_ESM.xlsx-Degs_human_limb_bone_Fig_1d-gene
Caption: cells (cluster 16)57 were mainly detected in long bones (Fig. 1c–e; Supplementary information, Table **S1**)  Supplementary information, Table S1
Genes (1584): A2M, ABCA8, ABCB10, ABCG2, ABHD17A, ABRACL, ACAN, ACAT2, ACKR1, ACSL3, ACSM3, ACTC1, ACTN2, ACTR2, ACTR3, ACVR2A, ADAM12, ADAM15, ADAMTS18, ADAMTS19, ADAP2, ADD3, ADGRF5, ADGRG1, ADGRG6, ADGRL4, ADIPOR1, ADM, AFAP1L1, AFAP1L2, AFDN, AGR2, AGRN, AHCY, AHNAK, AHSP, AIF1, AKAP12, AKAP19, AKAP9, AKR1B1, AKR1C2, ALAD, ALAS2, ALCAM, ALDH1A3, ALOX5AP, ANAPC11, ANGPTL1, ANGPTL2, ANK1, ANKH, ANKRD11, ANKRD50, ANKRD65, ANKRD9, ANP32A, ANP32B, ANP32E, ANXA1, ANXA2, ANXA3, ANXA5, ANXA6, AOPEP, AP1M2, AP1S2, AP2S1, APBB1IP, APEX1, APLNR, APLP2, APOBEC3C, APOD, APOE, APP, APRT, ARF1, ARF4, ARGLU1, ARHGAP15, ARHGAP18, ARHGAP29, ARHGDIB, ARID5B, ARL2BP, ARL4A, ARL4C, ARL6IP5, ARLN, ARMCX3, ARPC1A, ARPC1B, ARPC2, ARPC3, ARPC5, ARPP21, ARRB2, ASAH1, ASH2L, ASIC4, ASPN, ATOX1, ATP1B1, ATP1B2, ATP2A1, ATP2B1, ATP5IF1, ATP5MF, ATP6V0B, ATP6V0E1, ATP6V1F, ATRX, AURKB, AXL, B2M, BAMBI, BASP1, BAZ1A, BAZ1B, BCAM, BCAP31, BCAT1, BCHE, BCLAF1, BEX1, BEX2, BEX4, BGN, BICC1, BID, BIN1, BIN2, BIRC5, BLCAP, BLVRA, BLVRB, BMP2, BMP7, BNIP3, BOC, BPGM, BRI3, BSG, BST2, BTG1, BTG2, BUB3, BZW2, C11orf21, C1QA, C1QB, C1QBP, C1QC, C1QTNF2, C1QTNF3, C1QTNF4, C1orf122, C1orf198, C1orf21, C1orf54, C5orf15, CA2, CACYBP, CADM1, CADM4, CALCRL, CALD1, CALHM6, CALM1, CALU, CAMLG, CANX, CAP1, CAP2, CAPN6, CAPZA2, CAPZB, CAST, CAT, CAV1, CAV2, CAVIN1, CAVIN2, CAVIN3, CBX1, CBX5, CCAR1, CCDC80, CCDC85B, CCDC90B, CCL3, CCN1, CCN2, CCNB1, CCNB2, CCND2, CCND3, CCNDBP1, CCNG1, CCNG2, CCT2, CCT3, CCT5, CCT6A, CCT8, CD14, CD163, CD200, CD24, CD248, CD300A, CD34, CD36, CD37, CD40, CD53, CD68, CD74, CD81, CD82, CD9, CD93, CD99, CDC25B, CDC37, CDC42EP3, CDC42EP5, CDH1, CDH11, CDH15, CDH19, CDH2, CDH3, CDH5, CDH6, CDK1, CDK18, CDK6, CDKN1C, CEBPD, CELF2, CENPF, CENPH, CENPU, CENPV, CENPW, CFAP20, CFAP57, CFL2, CHAD, CHADL, CHAF1A, CHCHD10, CHD3, CHD4, CHD7, CHD9, CHPF, CHPT1, CHRNA1, CHRNB1, CHRND, CITED1, CKB, CKLF, CKS1B, CKS2, CLDN4, CLDN5, CLDN6, CLDN7, CLEC11A, CLIC1, CLMB, CLSPN, CLU, CMAS, CMTM3, CMTM5, CNBP, CNKSR2, CNMD, CNN2, CNN3, CNP, CNPY2, CNPY3, CNTFR, COA4, COBL, COL11A1, COL11A2, COL12A1, COL14A1, COL15A1, COL16A1, COL18A1, COL1A1, COL1A2, COL20A1, COL27A1, COL2A1, COL3A1, COL4A1, COL4A2, COL5A1, COL5A2, COL6A1, COL6A2, COL8A2, COL9A1, COL9A2, COL9A3, COLEC12, COMP, COPZ2, CORO1A, COTL1, COX17, COX5A, COX7A1, COXFA4L2, CPE, CPNE2, CPOX, CR1L, CRABP1, CRABP2, CREB3L1, CREB5, CREG1, CRIP2, CRTAP, CRYAB, CRYBG1, CRYM, CSAD, CSF1R, CSPG4, CSRNP1, CSRP1, CST3, CSTB, CTHRC1, CTNNA1, CTNNAL1, CTNNB1, CTSA, CTSB, CTSC, CTSD, CTSE, CTSK, CTSL, CTSS, CTSZ, CUEDC2, CXADR, CXCL12, CXCL14, CXCR4, CYB5A, CYB5R1, CYBA, CYBB, CYCS, CYRIB, CYTL1, DAB2, DAG1, DAZAP2, DBI, DBN1, DCAF11, DCN, DCTPP1, DCXR, DDAH2, DDIT4, DEK, DES, DHFR, DHRS3, DIPK1B, DIPK2B, DKK2, DKK3, DLK1, DLX1, DLX2, DLX5, DMKN, DMPK, DMRT2, DMTN, DNAJA1, DNAJC1, DNAJC9, DNM2, DNMT1, DOK7, DPP7, DPY30, DSC2, DSG2, DSP, DST, DSTN, DTYMK, DUSP1, DUSP6, DYSF, EBF1, EBF2, EBF3, ECRG4, ECSCR, EDIL3, EDN3, EDNRA, EDNRB, EFEMP1, EFEMP2, EFHD2, EFNA1, EFNB2, EGFL6, EGFL7, EGFLAM, EGR1, EHD2, EIF1AX, EIF1AY, EIF2AK1, EIF3A, EIF3D, EIF3M, EIF4EBP1, EIF5A, ELF1, ELK3, ELL2, ELN, EMC10, EMCN, EMILIN1, EML4, EMP1, EMP3, EMX2, ENG, ENHO, ENO3, ENPP1, ENY2, EPAS1, EPB41L2, EPB42, EPCAM, EPHX1, EPOR, EPS8, EPSTI1, EPYC, ERBB3, ERMAP, ERP27, ERP29, ESAM, ESPN, ESRP1, ETS1, EVI2A, EYA1, EYA2, EZH2, F2R, FABP3, FABP5, FADS1, FAIM2, FAM107B, FAM3C, FAP, FARP1, FBLN5, FBLN7, FBN2, FBXL22, FCER1G, FCGR1A, FCGR2A, FCGRT, FDFT1, FDPS, FECH, FERMT1, FERMT3, FEZ1, FGF18, FGF8, FGF9, FGFBP2, FGFR1, FGFR3, FGFR4, FHDC1, FHL1, FHL2, FIBIN, FIGN, FILIP1, FITM1, FJX1, FKBP1A, FKBP3, FKBP4, FLNA, FLNC, FLOT2, FLRT3, FLT1, FMOD, FN1, FNDC1, FNDC5, FOLR2, FOS, FOSB, FOXA3, FOXC1, FOXC2, FOXD3, FOXP1, FREM2, FRMD4B, FRZB, FSTL1, FUBP1, FXYD1, FXYD5, FYB1, FZD9, GABARAP, GADD45A, GADD45B, GALNT7, GAS1, GAS2, GAS7, GASK1B, GATA1, GATM, GCLM, GDF5, GFI1B, GFRA3, GGCT, GGH, GIMAP4, GINS2, GJA1, GLI3, GLIPR1, GLIPR2, GLRB, GLRX, GLRX5, GLUL, GMFG, GMNN, GMPR, GNAI2, GNB2, GNG11, GNG2, GOLGB1, GPC1, GPC3, GPC6, GPM6B, GPR183, GPR34, GPSM3, GPX4, GRB2, GRID2, GRN, GSN, GSTO1, GTF2I, GTF3A, GUK1, GYPA, GYPB, GYPC, GYPE, H1-0, H1-1, H1-2, H1-3, H2AC6, H2AZ1, H2AZ2, H4C3, HACD3, HAGH, HAPLN1, HBA1, HBA2, HBE1, HBG1, HBG2, HBM, HBQ1, HBZ, HCK, HCST, HDAC2, HELLS, HEMGN, HES1, HES6, HGF, HHEX, HIC1, HIGD2A, HK1, HLA-A, HLA-B, HLA-C, HLA-E, HLTF, HMBS, HMGA1, HMGA2, HMGB2, HMGB3, HMGCS1, HMGN5, HMOX1, HNRNPA3, HNRNPAB, HNRNPD, HNRNPF, HNRNPH3, HNRNPM, HNRNPR, HNRNPU, HOOK2, HOXA10, HOXA9, HOXB2, HOXB3, HOXB4, HOXB5, HOXB7, HOXB9, HOXC5, HOXC6, HOXC8, HP1BP3, HPGD, HPGDS, HPS1, HRAS, HSBP1, HSF1, HSP90B1, HSPA1A, HSPA1B, HSPB1, HSPB2, HSPD1, HSPE1, HSPG2, HTATIP2, HTRA1, HTRA2, HYAL2, ICAM2, ICAM4, ID1, ID2, ID4, IER2, IER5, IFI16, IFI27L2, IFITM2, IFITM3, IGDCC3, IGFBP2, IGFBP3, IGFBP4, IGFBP5, IGFBP6, IGSF6, IHH, IL11RA, IL32, IL3RA, IL40, ILF2, ILF3, IMPDH2, INHBA, INSC, IPO11, IQGAP2, IRX3, ISLR, ISYNA1, ITGA10, ITGA5, ITGA6, ITGB1, ITGB2, ITM2A, ITM2B, ITM2C, ITPRID2, JAK1, JAM3, JCAD, JPT1, JSRP1, JUN, JUNB, JUP, KANK3, KCNE5, KCNG1, KCNJ15, KCNQ2, KCTD12, KDELR1, KDELR2, KDR, KEL, KHDRBS1, KHDRBS3, KLF1, KLF2, KLF4, KLF5, KLF6, KLHDC8B, KLHL23, KLHL41, KNOP1, KPNA2, KPNB1, KREMEN2, KRT10, KRT18, KRT19, KRT8, KTN1, L1CAM, L1TD1, LAMA4, LAMA5, LAMB1, LAMC1, LAMTOR2, LAPTM4B, LAPTM5, LAT2, LBH, LBR, LBX1, LCP1, LDB2, LEF1, LGALS1, LGALS3, LGI4, LGMN, LHFPL6, LHX2, LHX9, LIMA1, LIMCH1, LIMS1, LIN28B, LITAF, LIX1, LMCD1, LMNA, LMNB1, LMO2, LMO4, LMO7, LMOD3, LOX, LOXL1, LPAR4, LPAR6, LRATD1, LRPAP1, LRRC17, LSAMP, LSM3, LSM4, LSM5, LSM7, LSP1, LSR, LST1, LTBP1, LTBP4, LUM, LXN, LY6E, LY86, LY96, LYL1, LYN, LYPD6B, LYPLA2, LYVE1, M6PR, MAB21L2, MACROH2A1, MACROH2A2, MAD2L1, MADCAM1, MAF, MAFB, MAGED1, MAL2, MAP1A, MAP1B, MAP1LC3A, MAP3K1, MAP3K20, MAP7, MAPK10, MARCKS, MAST4, MATN1, MATN3, MATN4, MCAM, MCM3, MCM7, MDFI, MECOM, MEF2C, MEGF10, MEIS1, MEIS2, MEOX2, MEST, MET, METRN, MFAP2, MFAP4, MFSD1, MGP, MGST1, MGST2, MGST3, MIA, MICOS10, MIF, MIMS2, MLLT11, MMP11, MMP15, MMP17, MMP2, MMRN2, MOXD1, MPC2, MPP1, MPZ, MRC1, MRLN, MRPL51, MRPS21, MS4A4A, MS4A7, MSC, MSMO1, MSN, MSTN, MSX1, MT1E, MT1F, MT1G, MT1H, MT1X, MT2A, MTSS1, MTURN, MXRA5, MXRA8, MYADM, MYC, MYCN, MYCT1, MYDGF, MYF5, MYF6, MYH10, MYH3, MYH9, MYL1, MYL11, MYL12A, MYL12B, MYL4, MYL6B, MYL9, MYMX, MYO1F, MYO6, MYOD1, MYOG, MYT1, NAE1, NARF, NASP, NAV3, NBL1, NCF4, NCKAP1L, NCOA1, NCOA4, NDFIP1, NDN, NDRG2, NDUFA12, NDUFA6, NDUFS6, NEB, NECTIN1, NECTIN2, NEDD4L, NEDD9, NES, NET1, NEXN, NFE2, NFIA, NFIB, NGFR, NHERF2, NHP2, NINJ1, NKAIN3, NKAIN4, NKX3-2, NLRP1, NME1, NNAT, NOB1, NONO, NOP10, NOSTRIN, NOTCH4, NOVA1, NPC2, NPDC1, NPL, NPM3, NPNT, NR1H2, NR2F1, NR2F2, NR3C1, NR4A1, NR4A2, NREP, NRK, NRP1, NRP2, NT5DC4, NTF4, NTRK2, NUCKS1, NUDC, NUDT14, NUDT4, NUPR1, NUSAP1, ODC1, OGFRL1, OGN, OLA1, OLFML2A, OLFML2B, OLFML3, OMD, ORC6, OSBP2, OSR1, OSR2, OSTF1, P4HA1, P4HA2, P4HB, PA2G4, PAFAH1B3, PAG1, PAICS, PALMD, PAPPA2, PAPSS2, PARM1, PARP1, PAWR, PAX1, PAX3, PAX7, PBX1, PCBD1, PCBP4, PCCB, PCDH12, PCDH17, PCDH18, PCDH7, PCGF5, PCLAF, PCM1, PCNA, PCSK1N, PDCD10, PDCD5, PDCD6, PDE4D, PDE4DIP, PDGFA, PDGFC, PDGFRA, PDIA3, PDIA6, PDLIM1, PDLIM3, PDLIM4, PDLIM7, PDPN, PEA15, PECAM1, PEG10, PEG3, PERP, PHACTR1, PHACTR3, PHF14, PHF6, PHGDH, PHIP, PHLDA1, PIM1, PIM2, PIM3, PITX1, PITX2, PITX3, PKLR, PKM, PLAC9, PLAT, PLD3, PLD4, PLEK, PLEK2, PLEKHA1, PLEKHA4, PLK2, PLOD2, PLP1, PLP2, PLPP3, PLS3, PLVAP, PLXND1, PMAIP1, PMP22, PNISR, PNRC1, PODXL, POLA2, POMP, POPDC3, POSTN, PPA1, PPFIBP1, PPIC, PPP1CA, PPP1R14A, PPP1R14B, PPP1R14C, PPP1R18, PPP1R9A, PPP2R2B, PRCP, PRELID1, PRELP, PRKCB, PRKDC, PRMT1, PRMT2, PRNP, PRP4K, PRR13, PRRX1, PRRX2, PRSS23, PRSS35, PRSS8, PRTG, PRXL2A, PSAP, PSAT1, PSIP1, PSMA2, PSMA3, PSMA4, PSMB2, PSMB3, PSMC3, PSMD9, PSMG1, PSTPIP2, PTAFR, PTCH1, PTGES3, PTN, PTPN6, PTPRC, PTPRD, PTPRF, PTPRZ1, PTTG1, PUF60, PYCARD, QKI, QPRT, RAB13, RAB25, RAB32, RAB34, RAB38, RABAC1, RAC2, RAD23A, RALA, RAMP1, RAMP2, RANBP1, RAPSN, RARG, RASGRP3, RASIP1, RASL11B, RASSF4, RB1, RBFOX2, RBM24, RBM25, RBM3, RBM8A, RBMS3, RBP1, RBX1, RCAN1, RCN2, RDX, REC8, REEP6, RETN, RETREG1, RFESD, RFLNA, RGCC, RGS10, RGS16, RGS19, RGS2, RGS3, RGS4, RGS5, RHAG, RHCE, RHD, RHOB, RHOBTB3, RHOC, RHOG, RILPL2, RNASE1, RNASE6, RNASET2, RND3, RNF130, RNF43, ROBO4, ROR1, RORA, RPA3, RPL22L1, RPL36AL, RRBP1, RRM1, RRM2, RSL1D1, RSPO3, RSRC2, RTL8C, RTN2, RTN4, RUNX1T1, RUNX2, RUNX3, RXRG, S100A1, S100A10, S100A11, S100A13, S100A16, S100A3, S100A4, S100A6, S100B, SAE1, SAMHD1, SASH1, SAT1, SAT2, SCARB2, SCCPDH, SCD, SCG5, SCIN, SCRG1, SCRIB, SCUBE3, SCX, SDC2, SEC14L1, SEC62, SELENBP1, SELENOH, SELENOM, SELENOP, SELENOW, SEMA3A, SEMA6A, SEPTIN6, SERINC2, SERINC5, SERPINB1, SERPINB6, SERPINE2, SERPINF1, SERPING1, SERPINH1, SERTAD1, SFN, SFPQ, SFRP1, SFRP2, SGCA, SH2D4A, SH3BGRL3, SH3KBP1, SH3PXD2A, SH3YL1, SHD, SHOX2, SINHCAF, SIRT2, SIX1, SKP2, SLC15A3, SLC16A3, SLC22A4, SLC25A21, SLC25A37, SLC25A39, SLC25A5, SLC29A1, SLC2A1, SLC2A3, SLC30A10, SLC35F1, SLC38A1, SLC38A5, SLC39A10, SLC39A8, SLC4A1, SLF1, SLF2, SLIRP, SLITRK2, SLITRK6, SMAGP, SMARCA4, SMARCA5, SMARCC1, SMC2, SMC3, SMC4, SMIM1, SMIM5, SMOC1, SMOC2, SMS, SNAI2, SNCA, SNCG, SNORC, SNRK, SNRPB, SNRPC, SNRPD1, SNRPD3, SNRPF, SNRPG, SNRPN, SNX22, SNX3, SOCS1, SOCS2, SOCS3, SOD3, SORBS2, SOST, SOSTDC1, SOX10, SOX11, SOX17, SOX18, SOX2, SOX6, SOX7, SOX8, SOX9, SP6, SPARC, SPATS2L, SPG21, SPI1, SPINT1, SPINT2, SPP1, SPRY1, SPTA1, SPTBN1, SQLE, SRGAP1, SRGAP3, SRGN, SRP9, SRPK1, SRPX, SRRM1, SRSF10, SRSF11, SRSF2, SRSF7, SRSF9, SSB, SSBP1, SSBP2, SSR3, SSR4, SSRP1, SSX2IP, ST3GAL1, ST6GALNAC1, ST8SIA1, STAB1, STAC3, STARD13, STAT3, STK17A, STK26, STRA6, STRADB, STXBP2, SULF1, SULF2, SUMO1, SUPT16H, SUSD3, SVBP, SVIL, SYK, SYNCRIP, SYNE2, SYNGR2, TACC1, TACSTD2, TAGLN2, TAL1, TANGO2, TAX1BP3, TBX3, TCEAL7, TCEAL9, TCF12, TCF4, TCF7L2, TCIM, TEAD4, TENT5A, TENT5C, TESC, TF, TFAP2A, TFAP2B, TFPI, TFRC, TGFB1, TGFB1I1, TGFBI, TGM2, THBS1, THBS2, THG1L, THRAP3, THSD4, THY1, TIA1, TIE1, TIMM13, TIMM8B, TIMP1, TIMP3, TINAGL1, TJP1, TK1, TKT, TLCD4, TLE4, TLE5, TLN1, TLN2, TM4SF1, TM4SF18, TM7SF2, TMED3, TMED9, TMEM119, TMEM123, TMEM14B, TMEM14C, TMEM167A, TMEM255B, TMEM38A, TMEM45A, TMEM54, TMEM59L, TMEM88, TMEM97, TMOD1, TMPO, TMSB15A, TNFAIP8, TNFRSF11B, TNFRSF1B, TNIK, TNNC2, TNNI1, TNNI2, TNNT1, TNNT2, TNS2, TOMM20, TOMM40, TOP2B, TP63, TPBG, TPD52L1, TPM1, TPM2, TPM3, TPM4, TPP1, TPPP3, TPR, TRAF4, TRAK2, TRAPPC6A, TSC22D1, TSHZ2, TSPAN12, TSPAN13, TSPAN17, TSPAN18, TSPAN32, TSPAN33, TSPAN4, TSPAN5, TSPO, TSTD1, TTC3, TTN, TTYH1, TUBA4A, TUBB1, TUBB2B, TUBB4B, TUBB6, TUT4, TWIST1, TXNDC17, TXNIP, TYMP, TYMS, TYROBP, TZMP1, U2SURP, UACA, UBAC1, UBE2C, UBE2E3, UBE2I, UBE2N, UBL3, UCMA, UCP2, UGP2, UQCC2, UQCR10, UROD, UROS, USP1, USP15, USP18, UTRN, UXS1, UXT, VAMP5, VAMP8, VASN, VCAN, VCF1, VEGFD, VGLL2, VIM, VKORC1, VMO1, VPS29, VSIG4, VSIR, VWA1, WAS, WFDC2, WLS, WNT6, WRNIP1, WSB1, WWP2, WWTR1, XKR4, XPO1, XRCC5, XRCC6, XRN2, YBX3, YIF1A, YWHAH, YWHAQ, ZEB2, ZFHX3, ZFHX4, ZFP36, ZFP36L1, ZNF106, ZNF292, ZNF385A, ZNF385B, ZNF385C, ZNF428, ZNF503, ZWINT

Column: 41422_2021_467_MOESM7_ESM.xlsx-Degs_human_long_bone_Fig_S3b-gene
Caption: cells (cluster 16)57 were mainly detected in long bones (Fig. 1c–e; Supplementary information, Table **S1**)  Supplementary information, Table S1
Genes (1529): A2M, ABCA8, ABCC9, ABI3BP, ABRACL, ACAN, ACHE, ACKR1, ACSF2, ACSM3, ACTA2, ACTC1, ACTN1, ACTN2, ACTR2, ACVR2A, ADAM12, ADAM15, ADAMTS6, ADAMTS9, ADAP2, ADCY4, ADGRF5, ADGRG6, ADGRL4, ADIPOR1, ADISSP, AFAP1L1, AFAP1L2, AGR2, AGRN, AHCY, AHNAK, AHSP, AIF1, AK1, AKAP12, AKAP19, AKR1B1, AKR1C2, ALAD, ALAS2, ALCAM, ALDH1A3, ALDH2, ALDOC, ALOX5AP, ANGPT2, ANGPTL1, ANGPTL2, ANK1, ANKRD9, ANTXR1, ANXA1, ANXA2, ANXA5, ANXA6, AOPEP, AP1B1, AP1S2, AP2S1, APEX1, APLNR, APLP2, APOBEC3C, APOD, APOE, APOLD1, APP, AQP1, ARF1, ARF4, ARHGAP15, ARHGAP18, ARHGAP29, ARHGDIB, ARHGEF17, ARHGEF26, ARID3A, ARID5B, ARL4A, ARL4D, ARL6IP5, ARPC1A, ARPC1B, ARPC2, ARPC3, ARPC5, ARPP21, ARRB2, ARRDC3, ASAH1, ASAP1, ASIC4, ASPN, ASS1, ATOX1, ATP1B1, ATP1B3, ATP2B1, ATP5F1B, ATP5MK, ATP6V0B, ATP6V0E1, ATP6V1F, AVPI1, AXL, B2M, BAALC, BAMBI, BASP1, BCAT1, BCHE, BCL11A, BCL2L1, BCL7C, BEX1, BEX2, BEX4, BGN, BICC1, BID, BIN1, BLCAP, BLOC1S1, BLVRB, BMP4, BMP5, BMP7, BNC2, BNIP3, BOC, BPGM, BRI3, BST2, BTC, BTG1, BTG2, BZW2, C11orf96, C1QA, C1QB, C1QBP, C1QC, C1QTNF2, C1QTNF3, C1orf198, C1orf54, C5orf15, CA11, CA2, CADM1, CADM4, CALCRL, CALD1, CALHM6, CALM1, CALM3, CALR, CALU, CAMK1D, CAMLG, CAP1, CAP2, CAPG, CAPN6, CAPS, CAPZB, CARHSP1, CAT, CAV1, CAV2, CAVIN1, CAVIN2, CAVIN3, CBLB, CBX1, CBX5, CCDC3, CCDC34, CCDC80, CCDC85B, CCDC88A, CCDC90B, CCL3, CCL3L1, CCL4, CCL4L2, CCN1, CCN2, CCND1, CCND3, CCNDBP1, CCNG2, CCT2, CCT3, CCT5, CD14, CD151, CD163, CD200, CD24, CD248, CD300A, CD34, CD36, CD37, CD40, CD44, CD53, CD68, CD74, CD81, CD82, CD83, CD9, CD93, CD99, CDC25B, CDC37, CDC42EP1, CDC42EP3, CDC42EP4, CDH11, CDH13, CDH15, CDH19, CDH2, CDH5, CDH6, CDK18, CDK6, CDKN1A, CDKN1C, CDON, CEBPD, CELF2, CENPV, CFL2, CHAD, CHADL, CHCHD10, CHD3, CHD7, CHD9, CHMP1B, CHODL, CHPF, CHPT1, CHRNA1, CHRNB1, CHRND, CISD2, CITED1, CITED2, CKAP4, CKB, CKLF, CKS1B, CKS2, CLCN5, CLDN5, CLEC11A, CLEC14A, CLEC3B, CLIC1, CLMP, CMTM3, CMTM5, CNMD, CNN2, CNN3, CNP, CNPY2, CNPY3, CNRIP1, COA4, COBL, COL11A1, COL11A2, COL12A1, COL14A1, COL15A1, COL16A1, COL18A1, COL1A1, COL20A1, COL26A1, COL27A1, COL2A1, COL3A1, COL4A1, COL4A2, COL5A1, COL5A2, COL6A1, COL6A2, COL6A3, COL8A1, COL8A2, COL9A1, COL9A2, COL9A3, COLEC12, COMP, COPZ2, CORO1A, COTL1, COX17, COX4I2, COX5A, COX7A1, COX7B, COXFA4L2, CPE, CPED1, CPM, CPOX, CR1L, CRABP1, CRABP2, CREB3L1, CREB5, CREG1, CREM, CRIP1, CRIP2, CRISPLD1, CRMP1, CRTAP, CRYAB, CRYM, CSAD, CSF1R, CSF2RA, CSPG4, CSRP1, CST3, CTHRC1, CTNNA1, CTNNAL1, CTNNB1, CTNND1, CTSB, CTSC, CTSD, CTSE, CTSK, CTSL, CTSS, CTSZ, CUEDC2, CUTA, CXCL12, CXCL14, CXCL16, CXCL8, CXXC5, CYB5A, CYB5R1, CYB5R3, CYBA, CYBB, CYC1, CYGB, CYRIB, CYTL1, DAB2, DBI, DBN1, DCAF11, DCAF12, DCN, DDAH1, DDAH2, DDIT4, DEPP1, DES, DHRS3, DHX36, DIPK1B, DIPK2B, DKK2, DKK3, DLC1, DLK1, DLX1, DLX2, DLX5, DMKN, DMTN, DNAJB1, DNAJC1, DNM2, DST, DUSP1, DUSP6, DYNC1I1, DYNLT1, DYSF, EBF1, EBF2, EBF3, EBPL, ECRG4, ECSCR, EDIL3, EDN3, EDNRA, EDNRB, EFEMP2, EFHD2, EFNA1, EFNA5, EFNB1, EGFL6, EGFL7, EGFLAM, EGR1, EHD2, EIF1B, EIF2AK1, EIF4G2, EIF5A, ELK3, ELN, EMC10, EMCN, EML4, EMP1, EMP2, EMP3, ENAH, ENG, ENHO, ENO1, ENO3, ENPP1, ENPP6, ENTPD1, EPAS1, EPB41L2, EPB42, EPHA4, EPHB3, EPHX1, EPOR, EPS8, EPS8L2, EPYC, ERBB3, ERMAP, ERRFI1, ESAM, ESD, ESPN, ETV5, EVA1B, EVI2A, F2R, FABP3, FABP5, FABP7, FAM110B, FAM162A, FAM162B, FAM3C, FAM43A, FAM89B, FAP, FAXDC2, FBL, FBLN1, FBLN5, FBLN7, FBN2, FCER1G, FCGR2A, FCGRT, FECH, FEZ1, FGF18, FGF7, FGFBP2, FGFR1, FGFR3, FGFR4, FGFRL1, FHDC1, FHL1, FHL2, FHL3, FIBIN, FIGN, FILIP1L, FITM1, FJX1, FKBP1A, FKBP8, FLNA, FLNC, FLRT3, FLT1, FMOD, FN1, FNDC1, FNDC5, FOLR2, FOSB, FOXA3, FOXC1, FOXC2, FOXD3, FOXP1, FOXP2, FOXS1, FPR1, FRMD4A, FRZB, FSCN1, FST, FSTL1, FXYD1, FXYD5, FXYD6, FYB1, FZD2, FZD9, GABARAP, GADD45A, GADD45B, GAL, GALE, GAS1, GAS2, GAS7, GASK1B, GATA1, GCLM, GCSH, GDF10, GDF15, GDF5, GFI1B, GFRA1, GFRA3, GFUS, GIMAP4, GJA1, GLI3, GLIPR1, GLIPR2, GLRX, GLRX5, GLT8D2, GLUL, GMDS, GMFG, GMPR, GNAI1, GNAI2, GNB2, GNG11, GNG3, GPC1, GPC3, GPC6, GPM6B, GPR183, GPR34, GPSM2, GPSM3, GPX4, GPX8, GRAP2, GRB2, GRN, GSN, GSTM3, GSTO1, GUCY1A1, GUCY1A2, GUCY1B1, GUK1, GYPA, GYPB, GYPC, GYPE, H1-0, H1-10, H1-2, H2AC6, H2AZ1, H2BC21, H4C3, HAGH, HAPLN1, HAPLN3, HBA1, HBA2, HBB, HBE1, HBG1, HBG2, HBM, HBQ1, HBZ, HCFC1R1, HCK, HCST, HDAC2, HDAC7, HEMGN, HES1, HES4, HES6, HEY1, HEYL, HIC1, HIF1A, HK1, HLA-A, HLA-B, HLA-C, HLA-DRA, HLA-E, HMBS, HMGA1, HMGA2, HMGB3, HMOX1, HNMT, HNRNPA1L3, HNRNPD, HOXA10, HOXA9, HOXB7, HOXB9, HPGDS, HPS1, HS3ST1, HSBP1, HSF1, HSP90B1, HSPA1A, HSPA1B, HSPA5, HSPB1, HSPB2, HSPB6, HSPD1, HSPE1, HSPG2, HTRA1, HTRA2, HYAL2, ICAM2, ICAM4, ID1, ID2, ID3, ID4, IDI1, IER2, IER3, IER3IP1, IER5, IFI16, IFI27L2, IFITM2, IFITM3, IGBP1, IGF1, IGFBP2, IGFBP3, IGFBP4, IGFBP5, IGFBP6, IGFBP7, IGSF6, IL11RA, IL32, IL3RA, IL40, IMPDH2, INAFM1, INHBA, INSC, IPO11, IRF1, IRF2BPL, ISCA1, ISG15, ISLR, ISYNA1, ITGA1, ITGA10, ITGA5, ITGA6, ITGB1, ITGB2, ITGBL1, ITM2A, ITM2B, ITM2C, ITPRID2, JAM3, JCAD, JPT1, JSRP1, JUP, KANK3, KANK4, KAZN, KCNE5, KCNJ15, KCNJ8, KCTD12, KDELR2, KDR, KEL, KHDRBS3, KIFAP3, KLF1, KLF2, KLF4, KLF5, KLF6, KLHDC8B, KLHL41, KPNA2, KREMEN2, KRT10, KRT17, KRT19, KRT5, KTN1, L1CAM, LAMA4, LAMB1, LAMC1, LAMTOR2, LAPTM5, LCP1, LDB2, LDHA, LGALS3, LGI4, LGMN, LHFPL2, LHFPL6, LHX9, LIMA1, LIMCH1, LITAF, LIX1, LMCD1, LMNA, LMO2, LMO4, LOX, LOXL1, LPAR4, LPAR6, LRRC17, LRRFIP1, LRRN1, LSM7, LSP1, LST1, LTBP1, LTBP3, LTBP4, LUM, LXN, LY6E, LY86, LY96, LYL1, LYN, LYVE1, MAB21L1, MAB21L2, MACF1, MACROH2A2, MADCAM1, MAF, MAFB, MAP1A, MAP1B, MAP1LC3A, MAP3K1, MAP3K20, MAP4, MAP4K4, MARCKS, MAST4, MATN1, MATN3, MATN4, MCAM, MCL1, MCM7, MDFI, MDK, MEF2C, MEGF10, MEOX1, MEOX2, METRN, METTL9, MEX3A, MEX3B, MFAP2, MFAP4, MFGE8, MFSD1, MGP, MGST1, MGST2, MGST3, MIA, MICAL1, MICOS10, MIF, MIMS2, MKNK1, MKRN1, MLLT11, MLXIP, MME, MMP11, MMP14, MMP15, MMP17, MMP2, MMRN2, MOXD1, MPEG1, MPP1, MPZ, MRC1, MRLN, MS4A4A, MS4A6A, MS4A7, MSC, MSN, MSRB3, MSTN, MT1E, MT1F, MT1G, MT1H, MT1X, MT2A, MTCH1, MTSS1, MTURN, MTUS1, MXI1, MXRA5, MXRA8, MYADM, MYC, MYCT1, MYF5, MYF6, MYH11, MYH3, MYH9, MYL1, MYL11, MYL12A, MYL12B, MYL4, MYL6B, MYL9, MYLIP, MYLK, MYMX, MYO10, MYO1B, MYO1F, MYO6, MYOD1, MYOG, MYT1, NAA38, NAPA, NARF, NASP, NAT14, NBL1, NCF4, NCKAP1L, NCOA1, NCOA4, NDFIP1, NDN, NDRG2, NDUFB4, NEB, NECTIN2, NEFL, NEFM, NELL2, NENF, NES, NET1, NEXN, NFE2, NFIA, NFIB, NFIC, NFKBIA, NGFR, NHERF2, NIBAN1, NINJ1, NKAIN3, NKAIN4, NKD2, NLRP1, NME1, NME3, NNAT, NONO, NOP10, NOTCH3, NOTCH4, NOVA1, NPC2, NPDC1, NPL, NPNT, NR1H2, NR2F2, NR3C1, NR4A1, NR4A2, NREP, NRK, NRP2, NT5DC2, NTM, NTRK2, NUCLEOLIN, NUDT4, NUPR1, OAF, OAZ1, OAZ2, OCIAD2, ODC1, OGFRL1, OGN, OLA1, OLFML1, OLFML2A, OLFML2B, OLFML3, OMD, OPTN, OSBP2, OSR1, OSR2, OSTF1, P4HA1, P4HA2, P4HB, PA2G4, PAFAH1B3, PAG1, PAICS, PALLD, PALMD, PAPPA2, PAPSS2, PARM1, PARP1, PARVA, PAWR, PAX7, PCBD1, PCBP4, PCDH12, PCDH17, PCDH18, PCDH7, PCDH9, PCGF5, PCLAF, PCOLCE, PCOLCE2, PCSK1N, PDCD10, PDCD6, PDGFA, PDGFC, PDGFRA, PDGFRB, PDIA4, PDLIM1, PDLIM3, PDLIM4, PDLIM7, PDPN, PEBP1, PECAM1, PEG10, PEG3, PELO, PFKP, PFN2, PGAM1, PGD, PGK1, PGM1, PGRMC1, PHACTR1, PHACTR3, PHB1, PHF14, PHGDH, PHLDA1, PHPT1, PIM1, PIM2, PIM3, PITX1, PITX2, PITX3, PKIG, PKLR, PKM, PLAC9, PLAT, PLAUR, PLD3, PLD4, PLEK, PLEK2, PLEKHA1, PLEKHA4, PLEKHJ1, PLK2, PLOD2, PLOD3, PLP1, PLP2, PLPP3, PLS3, PLVAP, PLXND1, PMP22, PNISR, PNKD, PNRC1, PODNL1, PODXL, POLA2, POLE3, POLR2F, POLR2L, POMC, POMP, PON2, POPDC3, POSTN, PPA1, PPFIBP1, PPHLN1, PPIC, PPP1R12A, PPP1R14A, PPP1R14B, PPP1R14C, PPP1R15A, PPP1R18, PRCP, PRDX2, PRDX5, PRDX6, PRELP, PRKCA, PRNP, PRR13, PRR16, PRRX1, PRRX2, PRSS23, PRSS33, PRSS35, PRXL2A, PSAP, PSENEN, PSMA7, PTCH1, PTH1R, PTHLH, PTN, PTPN14, PTPRB, PTPRC, PTPRD, PTPRE, PTPRZ1, PTX3, PUF60, PXMP2, PYCARD, PYCR1, PYGL, QKI, QPRT, R3HDM4, RAB13, RAB31, RAB32, RAB34, RABAC1, RAD23A, RAI14, RALA, RAMP2, RAN, RANBP1, RAP1GAP, RAPSN, RARG, RASGRP3, RASIP1, RASL12, RASSF4, RBBP4, RBBP7, RBFOX2, RBM24, RBM3, RBM38, RBM39, RBMS1, RBMX, RBP1, RBP4, RBPMS, RCAN1, RCBTB2, RCN2, RERG, RETN, RFESD, RFLNA, RGCC, RGS1, RGS10, RGS16, RGS19, RGS2, RGS3, RGS5, RHAG, RHCE, RHD, RHOA, RHOB, RHOBTB3, RHOC, RHOG, RILP, RILPL2, RNASE1, RNASE6, RNASEH2B, RNASET2, RND3, RNF130, RNF175, ROBO2, ROBO4, RPL22L1, RPS27L, RRAS, RRBP1, RSL1D1, RSPO3, RSU1, RTL8C, RTN4, RTRAF, RUNX1T1, RUNX2, RXRG, S100A1, S100A10, S100A11, S100A13, S100A16, S100A4, S100A6, S100B, SAMHD1, SASH1, SAT1, SCARB2, SCCPDH, SCG5, SCRG1, SCRIB, SCX, SDC1, SDC2, SEC11A, SEC14L1, SELENBP1, SELENOP, SELENOW, SEM1, SEMA3A, SEMA5A, SEMA5B, SEMA6A, SEMA6B, SERBP1, SERP1, SERPINE2, SERPINF1, SERPINH1, SERTAD4, SESN3, SEZ6L2, SFRP1, SFRP2, SGCA, SGK1, SH3BGRL3, SHD, SHISA2, SHOX, SHOX2, SIAH2, SIGIRR, SIRT2, SIX1, SKIL, SKP2, SLC15A3, SLC16A3, SLC1A5, SLC22A4, SLC25A33, SLC25A37, SLC25A39, SLC25A5, SLC2A1, SLC2A3, SLC30A10, SLC35F1, SLC38A5, SLC39A8, SLC40A1, SLC4A1, SLF2, SLITRK2, SLITRK6, SMAGP, SMARCB1, SMC4, SMIM1, SMIM3, SMIM5, SMOC2, SNCA, SNORC, SNRPB, SNRPD1, SNRPF, SNRPN, SNX2, SNX3, SNX6, SOCS1, SOCS2, SOCS3, SOD1, SOD2, SOD3, SORBS1, SORBS2, SOSTDC1, SOX10, SOX11, SOX18, SOX2, SOX5, SOX6, SOX7, SOX8, SOX9, SPARCL1, SPATS2L, SPG21, SPI1, SPINT2, SPOCK3, SPP1, SPRY1, SPTA1, SPTBN1, SRGN, SRI, SRPX, SRSF9, SSBP2, SSR3, SSR4, ST13, ST3GAL1, ST3GAL4, ST6GALNAC1, ST8SIA1, STAB1, STAC3, STC1, STK17A, STK26, STRADB, STXBP2, STXBP6, SULF1, SULF2, SULT1E1, SUSD3, SVBP, SVIL, SVIP, SYCE1L, SYF2, SYNGR2, TAF7, TAGLN, TAGLN2, TAL1, TALDO1, TANGO2, TAX1BP3, TBPL1, TBX2, TBX3, TCAF1, TCEAL2, TCEAL3, TCEAL4, TCEAL5, TCEAL7, TCF12, TCF4, TCF7L2, TCIM, TEAD4, TENT5A, TESC, TF, TFPI, TFR2, TGFB1I1, TGFBI, TGFBR2, THBS1, THBS2, THBS4, THSD4, THY1, TIE1, TIMP1, TIMP3, TINAGL1, TIPE1, TJP1, TLCD4, TLE2, TLE4, TLE5, TLN1, TLN2, TM4SF1, TM4SF18, TMED9, TMEFF2, TMEM119, TMEM123, TMEM14B, TMEM14C, TMEM167A, TMEM255B, TMEM45A, TMEM59L, TMEM88, TMEM97, TMOD1, TMPO, TMSB15A, TMTC2, TNC, TNFAIP6, TNFAIP8, TNFRSF11B, TNFRSF1B, TNIK, TNMD, TNNI1, TNNT1, TNNT2, TNNT3, TNS2, TP53I11, TP53I3, TPBG, TPD52L1, TPM1, TPM2, TPM3, TPM4, TPP1, TPPP3, TRA2B, TRAF4, TRAP1, TRIB2, TRPS1, TSC22D1, TSC22D3, TSHZ2, TSPAN12, TSPAN13, TSPAN17, TSPAN18, TSPAN32, TSPAN33, TSPAN4, TSPAN5, TSPAN6, TSPAN9, TSPO, TTN, TTYH1, TUBA1B, TUBB1, TUBB2B, TUBB4B, TUBB6, TUBG1, TWIST1, TWIST2, TXN, TXNIP, TXNL1, TYMP, TYROBP, TZMP1, UACA, UBAC1, UBE2E3, UBE2F, UBL3, UBTD1, UBXN1, UCHL1, UCMA, UCP2, UGP2, UNC5B, UQCR10, UQCR11, UROD, UROS, USP18, UXS1, UXT, VAMP2, VAMP5, VAMP8, VASN, VASP, VCAM1, VCAN, VCF1, VCL, VDAC2, VDAC3, VGLL2, VKORC1, VSIG4, VSIR, VWA1, WAS, WDR1, WFDC1, WFDC2, WLS, WRNIP1, WSB1, WWP2, WWTR1, XK, XKR4, YBX3, YWHAB, YWHAH, YWHAQ, YWHAZ, ZBED3, ZDHHC3, ZEB2, ZFHX3, ZFHX4, ZFP36, ZFP36L1, ZFP36L2, ZNF106, ZNF385A, ZNF385B, ZNF385C, ZNF385D, ZNF428, ZNF503, ZNF703, ZYX
